Source: Rummagene, which extracts columns of genes from supplementary tables. Genes are given as human symbols even where the study used another organism, and not in the table's order.

Genes (85): ACSM2A ADAMTS8 ADRA2C AIM2 ANKHD1 ART5 ASB10 ASXL3 BNC2 C1QL4 CCDC66 CCDC87 CD320 CEL CENPC CHGA CHRNA7 CLPS COL27A1 CRB2 CYP4B1 DCT DMWD DNHD1 E2F4 EFCC1 ERVV-2 FBXO39 FLII GLYATL2 GOLGA6L2 HIC1 HPR HRH3 IL5RA KCNC2 KCTD7 KDM1A LAMA2 LCK LGI2 MAGI1 MAGI3 MAPK8IP3 MCC MGA MUC4 MYEF2 NAP1L2 NAT10 NIBAN2 NKX2-3 NOS1AP NOX1 NR4A3 ONECUT1 OR1G1 PCDH11X PCMTD1 PEX1 POMZP3 PRSS3 PTPRN2 RHPN2 RLIM RNF17 RNF19B RRAGD SEC61A1 SETD2 SLC25A5 SMARCA2 TGFBR2 TIMCC TNRC18 TNRC6A TTN UNC13C VAT1 ZBBX ZNF479 ZNF517 ZNF717 ZNF771 ZNRF3
Column: NIHMS1568952-supplement-2.xls-WES_somatic_variants-Table_1_WES_and_DNA_methylation_profiling_SNVs_and_CNVs_related_to_Figure_3
Caption: E, and F exhibited more CNVs than stem-like samples (C and D; Figure 3B; **Table S1**)

Paper: PMC7313374
